Source: Rummagene, which extracts columns of genes from supplementary tables. Genes are given as human symbols even where the study used another organism, and not in the table's order.

Genes (5): APP, ESR1, MMP2, MMP9, PTGS2
Column: main.nxml-Table_3-Regulation_of_Neuroinflammatory_response

Paper: PMC11752114
